Paper: PMC4085132
Gene lists read by software from the paper's tables and supplementary files (Rummagene). Names were converted to human gene symbols, whatever the organism studied; row order is not kept.

Column: v1.xml-Table_1-Unnamed_0
Genes (14): ANPEP, CCR3, CD14, CD19, CD33, CD34, CD38, CD9, FCGR3B, FUT4, IL5RA, ITGAM, NCAM1, PTPRC

Column: v1.xml-Table_3-Unnamed_0
Genes (10): ANPEP, CCR3, CD14, CD19, CD9, FCGR3B, FUT4, ITGAM, NCAM1, PTPRC
